Paper: PMC4047536
Gene lists read by software from the paper's tables and supplementary files (Rummagene). Names were converted to human gene symbols, whatever the organism studied; row order is not kept.

Column: srep05208-s1.doc-0-Gene; srep05208-s1.doc-2-Gene; srep05208-s1.doc-3-Gene; srep05208-s1.doc-5-Gene; srep05208-s1.doc-6-Gene; and 1 more
Caption: Supplementary InformationSupplementary Information
Genes (5): IL2, STIM2, STIM1, CASP3, ITPKC

Column: srep05208-s1.doc-2-Nearby_Gene
Caption: Supplementary InformationSupplementary Information
Genes (9): ITPKC, COQ8B, PRIMPOL, STIM2, RRM1, CASP3, NFATC1, NFATC2, STIM1

Column: srep05208-s1.doc-3-Nearby_Gene; srep05208-s1.doc-5-Nearby_Gene
Caption: Supplementary InformationSupplementary Information
Genes (8): RRM1, NFATC2, NFATC1, STIM1, COQ8B, CASP3, ITPKC, STIM2

Column: srep05208-s1.doc-6-Nearby_Gene
Caption: Supplementary InformationSupplementary Information
Genes (7): NFATC2, ITPKC, STIM1, NFATC1, STIM2, CASP3, COQ8B
